Paper: PMC7787836
Source: Rummagene, which extracts columns of genes from supplementary tables. Genes are given as human symbols even where the study used another organism, and not in the table's order.

Column: 9015713.f1.xlsx-IRGs-Symbol
Caption: Supplementary material is an excel file. It includes the details of the immune-related genes we used to construct the classifier  Click here for additional data file
Genes (890): NCR1 IFNGR2 AVP PROCR SCTR SOCS1 STC2 VIPR2 IGF1 TNFRSF10B WNT5A S100A7 NPR3 TGFB2 FSHB TMSB4X AGTR2 SDC1 TNFRSF13B IL32 HLA-DMA RELB NDP TNFRSF11A CCR7 CHIT1 RNASE2 HLA-DRB1 JUND PLXNB2 TAC1 EDNRB PIK3R2 BMP7 KNG1 VGF PTGER3 ZAP70 RORB TEC CXCL6 SOCS3 OSMR AQP9 TIE1 TAPBP IKBKG FGFR2 PSMD6 BMP1 CD8B AMH IL4R PMCH CD14 PTH CGA IDO1 EGFR ANGPT1 TRHR HDGFL3 ADAR CD22 SEMG1 MAP3K14 PSMD5 SLPI MARCO CREB1 PSMD2 ISG20L2 IL1R1 EIF2AK2 IRF1 GRAP2 S100A10 DES CCK PLXNA2 PRDX2 CD1E NOX1 CNTFR S100A13 PI15 PSMC1 MALT1 JAG2 IL27RA SKIC2 IL18R1 FPR2 PRTN3 IGF2R CCL2 LBP HLA-F NENF HRAS TMPRSS6 KL PSME3 LIF LCN1 BTK FCN2 NFYB CXCL3 TMSB10 GNRHR IFNGR1 GAL MPL SEMA3A FCGR3A INHBA CXCR4 PAK3 CD3E HLA-DMB HBEGF GRK2 NPPB IL24 INSL4 HLA-DQA1 CAMP CD1B BCL3 CSF2RA LEFTY1 IL13RA1 CCN2 IL15RA TFRC NFATC1 PRKCB VEGFC CXCR5 NR1I2 FGF13 NPR1 CD1C PF4V1 OSM GDF11 NMBR PLCG1 PRKCG PSMD11 SPP1 AKT2 HMOX1 GDF15 TNFSF4 AVPR2 LTB4R AKT1 NFYC ADIPOQ VCAM1 PTPN6 APOBEC3G KIR2DL4 ACVR2B RSAD2 CSRP1 CXCL10 PDGFRA IL12RB1 STAT1 PPARD UBXN1 S1PR1 S100A8 IFNG IFNAR2 NR2E3 IREB2 MC2R CTSG SH2D1A PMP2 PPARG SLC10A2 CCN1 FGF5 BMPR1B PAK1 PPP3CB CCL25 NR1H2 PPP3CC NFYA IL1RN HSP90AB1 LEP PSMD8 EPO IRF7 AVPR1B ACKR3 PSMD3 LYN GIP CDH1 GNAI1 RXRB NCK1 FABP3 LAT TGFBR1 CLEC11A SEMA4F MC1R TNFRSF1A MAP2K2 INHBB PDGFRL CCL27 APOBEC3C TGFBR3 WFDC2 HSPA8 NR1H3 PLXNB1 FLT1 PAK5 HSPA6 CSF2 CD1A IFNB1 KRAS IL10RB MYDGF PTGS2 OPRD1 RFXANK MLN S100A1 GRB2 APLNR PTGER1 TANK CD79A NR6A1 IL17RA S1PR2 OPRL1 CACYBP PPP3CA TMSB15A CTSS SDC3 SHC3 GHRH CALCA NR3C1 IL1B ITGAL EDNRA TNFRSF11B KITLG CALCRL OXT NR5A1 FLT3 PRDX1 IKBKB IL12RB2 CSF2RB PLXNB3 CSF3R BRAF ESR2 EGF IFNA4 SEMA6C LTBR HCK OAS1 FGR AP3B1 PPBP CD86 AIMP1 NR5A2 MAPK1 ACO1 SSTR5 PI3 ECPAS LYZ SEMA4D ZYX ACVR2A SDC2 PIK3CG JAK2 GAST ACTA1 NRTN IL6ST SH3BP2 NR0B1 BPHL NFKB1 CDC42 RXRG KLRC4 ADRB1 ENG SEMG2 TXK CD74 TYMP BMPR1A IAPP PRKCA SEMA3C IFNA8 GZMB NFAT5 GREM1 CXCR3 CCRL2 RAC2 AGTR1 CXCL2 RAF1 LANCL1 INPP5D CD70 CCL13 THRB PRL PAK4 FGF3 MAP2K1 IL17A SCG2 SLIT2 CIITA ICAM2 CLDN4 VAV1 GDF5 BCL10 S100A12 FABP6 PPP4C TGFA ESRRG INS CD40 CCR9 TNFRSF9 PSME2 LRP1 VIP PPARA CCL1 ISG20 CD48 EPOR CSF1 CDK4 IL6 FABP4 LCP2 NGF PLSCR1 MUC4 CASP3 BLNK IL18RAP IL3RA GDF10 BMP4 THRA IRF5 CCL22 PDGFA FGF9 IL10RA NGFR CCL20 TRIM22 INSR CRABP2 TNFRSF1B NOS2 SERPINA3 FABP7 IL15 IL3 MAPK3 NRAS MET GNRH2 CSF1R RBP1 MASP1 PSMB8 PSMC4 TNFRSF4 GSK3B CRHR2 PLA2G2A LTBP2 PSMD14 ARG2 VIPR1 SHC1 ALB PSMD1 S100G RORA BDNF FGFR4 EDN3 TEK CXCL11 PTGER2 ANGPTL7 PLAUR CCR5 ELN TRPC4AP FLT3LG GPI GMFB MIF NRP1 FGFR3 ARTN LEPR PTPN11 TLR2 LTF CMA1 S100B PTGDS VEGFA PCSK1 DEFA4 BMPR2 GFAP TNFRSF8 S100A9 PTPRC SEMA5A APOH CCL16 PTX3 S100A5 TPM2 PIK3CA ABCC4 PYY PSMC6 HNF4A TRIM27 IL18 CXCL5 CYBB ADCYAP1R1 CHUK PLXNA3 HSPA1A SFTPD PPIA SEMA3B EDN2 NFKBIB TNFRSF14 HLA-DRA IL2RB B2M KCNH2 AKT3 EED BMP2 EREG NRP2 FURIN FGF8 SDC4 ELAVL1 VTN MTNR1B DEFB1 TSHR RARB IL23A IL1RAP CCL11 HTR3A PSMD4 VEGFD FGF18 IL13 TRAF3 PSME1 PLXND1 PTN IL2 S100A3 DAXX PTK2 THBS1 GHR CCL5 MIA NR1I3 GNLY NTF3 PDGFB AVPR1A CX3CL1 CRIM1 C5 CRLF1 ILK PIK3R1 PLCG2 PGLYRP1 PLAU PDIA3 MDK CXCL8 TGFB3 NRG2 CALCR LEFTY2 LECT2 TNFSF14 IL36R F2R NR2C1 S100P FABP2 RFX5 TNFSF10 ACVRL1 PSMC5 SOS1 CRP MAPK14 JAG1 CXCL12 NCR2 CMKLR1 RARG CBLB ACVR1B PAK2 ADM KDR HGF FSHR UCN MMP12 ARAF NCR3 PSMD10 SPINK5 HDGF APOM ANOS1 IL1R2 NMB FLT4 TCF7L2 CD3G RLN1 IKBKE ACKR1 FAM3C SOD1 LTBP4 CCR3 CCL19 TMSB4Y TAP2 NFATC4 INSL3 GH2 IL33R XCL1 HNF4G PGC IL4 DCK IFNW1 ESR1 SLURP1 PENK FGF12 CRLF3 ISG15 TXLNA PLAAT4 OPRM1 CTF1 BPI INHA HLA-A GIPR DMBT1 LALBA GPR17 BMP10 CANX IRF3 PLTP RXRA F2RL1 PDGFRB CXCL9 ERAP1 GRN SOS2 FGF6 HSPA4 IL10 TK2 RFXAP HLA-DOB CXCL1 PSMC2 BIRC5 CCL8 NTS TLR1 LGR5 RBP4 PDIA2 PTK2B SLIT1 IFIH1 TUBB3 TNC LIMS1 LCN2 ZC3HAV1 RASGRP1 IL12B TFR2 PGRMC2 SERPIND1 PTH2R RAC3 PIK3CD TNFRSF21 IL9R FCGR2B CXCL13 BID NR2F2 NFKBIE RARA NR3C2 CD40LG IL11 IL16 BMP5 IL6R LIFR NFATC3 OGFR CD8A S100A11 IFNAR1 LTB PSMD13 CXCR2 BTC CRHR1 TNFRSF25 HSP90AA1 ICOS LHCGR ESRRB TYROBP IL5RA DKK1 AMELX SEMA3E BMP6 HLA-DOA PML TNFSF11 HLA-G PDK1 SP1 RLN2 MAPK8 CTSL VEGFB REG1A SEMA6A IL12A MAP3K8 LILRB3 HFE TACR1 CCL18 RABEP1 ADIPOR2 OLR1 GPER1 MASP2 IL7R CRH MICB CALR CD28 CAT PDCD1 IL11RA CD79B PPP3R1 CR2 ITGB2 NR2C2 IFNA2 AGT CD81 BMP3 FGA PSMC3 IL13RA2 MR1 MAPT GBP2 NFKBIA HLA-DQB1 PIK3CB LCK TNFSF8 CX3CR1 IL7 NR4A2 PLXNC1 NCK2 KIR3DL3 CBL NEO1 CD3D CD72 S100A2 CTSE MX1 FGFR1 TNF CD247 IL5 PPY AGRP HSPA1L RASGRP3 NR4A3 C8G LTA IL2RG CSF3 TPT1 AGER CLEC4M NR2F1 FCGRT HDAC1 FAS NR1H4 FGF1 SEMA7A FYN KLRD1 HMGB1 AZGP1 VDR CCL17 GHRHR ICAM1 C3AR1 ITGAV PGF FASLG NDRG1 CETP TNFSF9 TNFAIP3 AHNAK HLA-DPA1 CCR4 PSMD7 TNFRSF10D LTBP1 SYK HLA-E FGF7 CYLD ROBO1 THPO RORC GCG NEDD4 PTAFR STAT3 SECTM1 LGMN SST HLA-DPB1 VAV2 PF4 DEFA6 NR2F6 CCR1 TLR3 MBL2 NOS1 ANGPTL2 ANXA6 BECN1 GNRH1 PTGDR DDX17 PRKCQ TNFRSF17 RELA SEMA3F AR CCR8 CCL23 IL9 TYK2 PTGFR KLRC3 SRC CALCB STC1 CD4 GLP1R PIK3R3 FCER1G MSTN NRG1 CSPG5 RHOA POMC BRD8 PRLR SLC11A1 GALR2 MSR1 MX2 FGF2 PTH1R SORT1 PTGDR2 NAMPT ELANE GMFG COLEC10 PTGER4 NR0B2 GRP NPFF CXCR6 NPPA CSK IL1A PROC TGFBR2 CD1D CHGA TRH VIM AZU1 NR1D2 PTHLH BST2 SSTR2 RAC1 ESM1 ADRM1 KLKB1 PNOC
